Paper: PMC6890922
Gene lists read by software from the paper's tables and supplementary files (Rummagene). Names were converted to human gene symbols, whatever the organism studied; row order is not kept.

Column: 13568_2019_915_MOESM1_ESM.docx-0-Gene
Caption: RNA was isolated by using the Trizol kit. The reaction mixture was composed of **1**  Additional file 1: Table S1. Primers for real-time quantitative PCR. Table S2. Systems for real-time quantitative PCR
Genes (5): IL4, IL2, GAPDH, IL10, IL6
